Source: Rummagene, which extracts columns of genes from supplementary tables. Genes are given as human symbols even where the study used another organism, and not in the table's order.

Genes (220): PSAT1, MED7, LSM1, GET3, MTHFS, ALG6, THNSL2, CFDP1, SEC63, DLST, HAAO, MOGS, CHMP5, SLU7, COX10, EXOSC10, PFDN4, PIGK, BMS1, PUS1, PSMC6, NSUN2, OXSM, PDHB, UBA3, PSMD10, RFC3, MLST8, ATG3, IDH3A, SLC25A1, SACM1L, LETM1, RBBP5, SIL1, RNMT, VPS35, PEX12, MECR, USP7, DLAT, URM1, TBCA, AADAT, UPF2, AVL9, BCS1L, ARPC3, TMEM33, PIGW, FBXW7, MAD2L1, PDCD6IP, POLA2, ATP6V1D, SSRP1, VPS41, DOHH, MRPL2, LIAS, ESD, VAC14, ABCF3, TCP1, ROMO1, PSMD14, EIF2B1, MIOS, CHMP6, NOP2, VCP, SRM, PLAA, XPO5, PSMD9, NOC3L, SNX8, XPC, REV1, PSMA4, PSMD8, ADH5, ATP13A1, PITRM1, ALG5, PEPD, RTF1, PEX13, CDC6, RBM34, SIGMAR1, SCFD1, COPA, ATG7, COQ2, LIPT1, PHB2, CAPZB, GGPS1, COG3, VPS29, WDR59, SART1, CWH43, PIGU, CYP51A1, ACAT1, MSH4, PSMD4, BIN3, SLC25A26, USP14, PRIM2, PUS7, RRP8, EMG1, NAPEPLD, SKIC3, DSCC1, MAEA, KRABD2, ADCK2, CYC1, ATAD1, PELO, ANKZF1, TRMT11, POLR2A, COX5B, RANGRF, TXNDC9, RANGAP1, DBR1, AANAT, COG6, SPHK2, RCC1, SEC13, HACL1, ADI1, ATP6V0C, BUD31, CBS, ASNSD1, LSM6, CTU2, LCMT1, PAN3, VPS72, STIP1, MUS81, NSF, ATG5, TIMM22, XPOT, LIPT2, FEN1, GCLC, RICTOR, ALG3, MAF1, PAFAH1B1, DDX56, XPA, ING3, DYNC1H1, ARPC2, ENDOG, RER1, HIRA, ELP4, MYG1, TRMT1, CAPN7, WDR26, XPNPEP3, ACTR6, NOLC1, POLD1, PGAP3, RAD51, ELP3, FA2H, PIGG, WDHD1, RPN1, USP10, ARL1, MTREX, CHTF18, TAF5, CHEK1, PRELID1, DDX31, IGBP1, ELP2, ARCN1, POLR3A, LARS1, LARP6, ASCC3, KTI12, COQ7, ZMPSTE24, DAD1, NUDT5, UPF1, SCYL1, ARFRP1, CEBPZ, MOCS3, AARS1, PSPH, LEO1, DDX23, PRPF6, RAB7A, CRLS1, COPE, TRMU
Column: 12920_2019_554_MOESM5_ESM.xls-overlapResults-Syntheti_lethal_interactions_in_common_between_HYGIN_and_Deshpande_et_al_research
Caption: Deshpande et al. [9]. Although this previous work used the same cut-offs (P < 0.0**5**)  Table S4. Synthetic lethal interactions in common with previous work. List of the 777 SL interactions that are in common between HYGIN and the network published by Deshpance et al. [9]. GeneA and GeneB have an SL interaction according to both networks. (XLS 100 kb)

Genes (282): UBE2H, LIPT2, XPA, BYSL, ADA, CDC6, WDR4, ALG8, CTH, MOGS, ENDOG, PELO, SEC63, ATG3, THUMPD1, TAF6, PUS3, CWH43, PFDN5, RPN1, MIOS, SMC6, PSMD9, HAAO, EXOC5, MYG1, RICTOR, SETD6, SPHK2, LARP6, RAD50, ACAT1, PEMT, ARCN1, ATPAF2, WDHD1, CAPN7, CDC27, COX5A, RAD18, VPS25, PITRM1, MECR, UBE2M, REXO2, HFM1, CDC42, SUCLA2, UBE2G2, ESD, RAD54L, DBR1, PSMD14, RTF1, URM1, CRLS1, SLU7, SEC13, CAD, XPNPEP3, CHTF18, PRELID1, POLD1, SUCLG1, MTO1, UNC50, DPH2, VAC14, CHAF1B, FIS1, ARL1, IGBP1, SKIC3, SACM1L, DDX31, TRAPPC5, VPS35, GINS1, RFC3, ARFRP1, DENR, SUPV3L1, SLC25A38, SUPT3H, MED7, POLR3D, UBC, ARPC3, TMEM97, FBXW7, MRPL2, ARPC2, POLR3A, TAF5, GSS, CAT, AVL9, NFU1, PPID, PEX3, DAD1, MOCS3, GCLC, TADA2A, YEATS4, DPH5, ETFA, CDC23, REV1, RAD51, LCMT1, DHODH, CFDP1, WDR1, C2orf76, HACL1, HSPD1, TBCA, PRPF31, PEX13, MYBBP1A, DIS3, PSMC4, ATP13A1, KAT5, ALG3, USP10, DSCC1, DHPS, UPF2, WDR6, SCFD1, USP14, CHMP6, TACO1, PIGW, HUWE1, PHB2, RRP8, TEX261, POLE3, PDHB, MAEA, CHMP2A, PAFAH1B1, NOLC1, PGAP3, TRMU, XPOT, GGPS1, CYC1, ELP2, RANGAP1, ARFGAP1, LARS1, TIMM22, MRTO4, VPS29, CAPZB, UBE4B, LIAS, CTU2, EIF2AK4, DLST, SIGMAR1, ALG5, CHMP5, PSMD8, RCC1, ABHD6, LIPT1, SIL1, TRUB1, TRMT11, ELP3, EIF2B4, PUS1, SART1, USE1, ALG6, ING3, BOLA3, COPA, SLC25A19, SDHB, PIGU, GET3, PSPH, DHX8, USP7, RBBP5, NARS1, MAK16, COG3, SPHK1, MAF1, PLAA, AP3D1, RANBP1, PSMD4, NCAPD2, BMS1, OXSM, SCYL1, RCE1, ATP6V1D, ATP6V0C, YARS1, PSAT1, ELP4, NAPEPLD, LSM6, PSMC1, DLAT, VPS72, WDR76, MAD2L1, PPP1R7, RER1, ADH5, BIN3, RNMT, COG6, TIMELESS, TIPRL, YOD1, HIRA, DYNC1H1, WDR59, RANGRF, RPE, CLPX, PSMC6, MTHFR, CBS, RAE1, ZMPSTE24, RBM34, DHX38, ACTR6, PIGG, ROMO1, CTNS, MUS81, LSM1, RAB7A, UBE2J2, COQ7, SEH1L, PRPF4, TCP1, UBA3, BUD31, SSRP1, FH, PTRH2, PEX10, SDAD1, HLTF, POLA2, COQ2, COPE, BCS1L, PEX14, MLST8, LEO1, PRPF6, KTI12, DNAJC24, VTA1, MTREX, ELOF1, PRDX6, SLC66A2, PEX12, VPS45, PSMA4, LCMT2, PDCD6IP, PFAS, DPH1, CHLSN
Column: 12920_2019_554_MOESM5_ESM.xls-overlapResults-Unnamed_1

Genes (15): CAT, MSRA, ADHFE1, AMT, AIFM2, LARP6, LDHD, HAAO, ABCG2, MGLL, ABHD6, UGP2, RGN, FBXW7, PEMT
Column: 12920_2019_554_MOESM7_ESM.xls-Supplementary_Table_S5-Genetic_interactions_in_the_breast_cancer_subnetwork
Caption: HYGIN network. These 15 genes included some of the well-established tumor suppressors like CAT [1**7**]  Table S6. Genetic interactions in the breast cancer subnetwork. The table contains a list of the SL gene pairs that make up the breast cancer specific subnetwork where column GeneA represents the genes that are down-regulated in breast cancer, and column GeneB are their SL gene pairs. (XLS 66 kb)

Genes (116): COX10, TAF5, RPE, GINS2, BIN3, TRMT61A, POLR3H, PIGM, PTRH2, BRIX1, PIGF, CHEK1, PSMB2, POLR3F, DOHH, PRPF6, RPS20, DDX10, PIF1, PIGO, ATPAF2, EIF2B3, NOP2, ZMAT2, GLE1, RCC1, RTF1, DDX31, COPE, EIF6, PSMB3, XPOT, YKT6, RBBP5, CTDP1, RICTOR, ALG8, WARS1, TRAPPC4, PIGP, LSM8, PIGZ, GATB, SACM1L, PSMD2, SNRPD1, LSM6, COG4, MRPL46, ADAT3, SEH1L, FPGS, PSMB4, PEMT, SNRPF, SGPL1, SCYL1, VTI1A, HSPE1, MED6, GNL2, DTYMK, HSPA5, PIGK, MRPL2, VPS41, COPB1, PEX10, PIGB, XAB2, PSMC6, GFM2, FA2H, NCAPH, ADA, PSMD7, PGAP3, GPN3, SSRP1, PRPF4, LSM2, PFN4, LSM7, AARS1, WDR24, TRMT6, NUTF2, USP14, SC5D, HDHD5, KAT5, PSMC5, ACTR2, NOC3L, SEC22B, SNRPD2, ALLC, TNPO3, MPPE1, NDOR1, IARS2, TSG101, UROD, EIF2B4, GPN2, KIFC1, COQ7, EXOSC4, TRAPPC1, PDCD6IP, COQ2, DDX54, DPH1, CYP51A1, POLR2B, MRM2
Column: 12920_2019_554_MOESM7_ESM.xls-Supplementary_Table_S5-Unnamed_1

Genes (1004): GNL2, WDR12, COX17, POLR2H, TACO1, TTI1, ISYNA1, HSD17B4, NHP2, PUM3, GPI, POLR1A, VCP, PIGG, DCAF13, VPS52, ATG3, DPM1, HEMK1, HIKESHI, COQ6, URM1, FPGS, RRP9, YEATS4, ADAT2, LARS1, ABHD13, DNA2, SFXN5, AARSD1, NAA20, ABCE1, PUS1, AATF, CDC40, NSF, CTU1, ASCC3, SHQ1, RAD54L, UBE2M, SRR, PSMD14, TIMM13, FIS1, SPHK2, DPH2, EXOC5, PWP2, PRELID1, CRNKL1, PDSS1, KTI12, IARS2, PLAA, DUS1L, EXOC2, EIF4A3, ACP1, KRABD2, UROS, XAB2, SUCLG1, ATP5F1C, ABT1, ALG14, BYSL, MRPS12, ORC2, PAK1IP1, PAN2, ARPC2, SSRP1, UCKL1, DRG1, DPP3, KRI1, MTREX, MRI1, NSMCE1, ABHD6, SUPT3H, MECR, TAF6, LIPT2, NOL10, SPHK1, OXSM, CDC23, NIT2, PIGF, POLR3D, USP14, EXOSC4, ANAPC11, SEC61G, MRPS16, PEX7, SNX8, ATAD1, COPE, MCM6, RPS13, DYNC1H1, POLA1, PES1, MIOS, SDAD1, EIF2S2, MSH2, ALDH4A1, MTHFR, WDR6, ABAT, UBC, POLR1E, RIOK1, ADAT3, SUPV3L1, COX11, USE1, CARS1, ARL1, FEN1, WRNIP1, PPME1, DTD1, KIF11, PSMD12, USP7, XPR1, UBE2H, FARSB, MSMO1, GPAA1, MED10, RPF1, ATP23, TRUB1, VAC14, ABHD11, OXA1L, PPTC7, HLTF, SMC5, FBXW7, TCP1, MRPL3, TIMM50, ZC3H15, RBM28, DHX38, PAN3, TPRKB, SETD6, TBCB, IPO4, SMPD2, EIF3B, ALG11, GFM1, PEX12, NOP9, MRPL23, NSDHL, SMARCAD1, DPH1, ZNF593, MAF1, ATP5PB, RGN, ELP2, ORC4, TRAPPC4, HELLS, ORC5, MAD2L1, CHMP6, AADAT, EMC1, NUF2, ESF1, CCDC25, LSM7, COQ2, PEX13, DHDDS, GINS4, MPI, DHDH, PPP1R7, ELP4, MSH6, MCM5, TNPO3, KMO, GCSH, ATP5F1B, SLU7, POLR3K, CCT8, PMPCA, EIF2AK4, POLD2, STK16, MLST8, TMEM165, ALG12, AP2S1, EIF2B4, ETF1, RAD51, MSH3, OMA1, AMT, ETFA, GAR1, PUS3, VPS53, POLD1, EMC3, ALG6, ERGIC3, FDFT1, POP5, REV3L, SNW1, VARS1, CAPZB, CDC7, RAE1, COX5A, ATG5, NPLOC4, LTA4H, COX5B, RANGRF, PSPH, AVL9, PDHB, PDCD6IP, CDC16, CCT2, TIPRL, CHMP2A, CWH43, APEX2, SIL1, GUK1, VPS41, COQ5, CFDP1, RNASEH2A, CTU2, XYLB, TMED10, PRPF39, RRP15, RABGGTB, NIP7, HCCS, EIF2B2, NIF3L1, MED6, GET3, EMC4, TAMM41, UFD1, RICTOR, DHX8, RSL24D1, DDX31, COPB1, QRSL1, BIN3, PHF5A, PRMT5, CHMP5, RRP8, CDK7, PEX2, SEH1L, PIGW, CLINT1, LETM1, ELP3, SLC25A20, ATG7, POLR3C, ATPAF2, SCYL1, SRP68, KPNB1, BUD31, ELOC, MTHFS, PAICS, AAR2, RCE1, PSMB3, TMF1, SNRPD1, PSMA4, CDC27, PRPF8, DNAJC2, WDR18, MTG2, FAHD1, HSD17B7, CHTF18, DIMT1, MRPL32, SCFD1, NDOR1, TSR1, PABPC1L2B, PPP5C, PUS7, CHEK1, WDHD1, TXNL4A, PSMC5, DOLK, WDR1, RBBP5, SDHB, DTYMK, MRPL11, SNU13, NIT1, TFIP11, TMEM205, CHAF1B, RPTOR, HIBCH, POLR2E, DDOST, NAA35, NMD3, TRAPPC5, ATE1, C2orf76, PIKFYVE, GTF2H4, CNOT9, ADK, VTI1A, RANBP1, PSMC3, WDR46, PGAP3, EXOSC10, RFC4, PIGZ, SGPL1, RBM34, ACTR2, TRIP12, MYBBP1A, WDR36, TPK1, THG1L, TSG101, LCMT2, NPRL2, BRIX1, IGBP1, TRMT61A, EIF2S1, ADA, NOP58, PIGC, OLA1, MCM2, CWC22, INO80, RFC1, UNC50, DUS4L, HDHD3, KARS1, DNPEP, GSR, NARS2, POLR2G, DNM1L, PEX14, TAPT1, ALG2, BCKDK, NOP53, FNTA, PBDC1, YARS2, TLDC2, SLC25A38, POLR3A, BUB1, GRWD1, MUS81, THNSL2, FH, CRLS1, NADSYN1, SPO11, AP3D1, METTL1, NFS1, UROD, CLPX, POLR2A, PISD, TIMM22, RPL38, EMG1, METAP2, SLC25A16, TEX261, RPS20, WDR4, DDX56, CPSF2, PEX6, PHB1, DNAJC21, ALG9, SPTLC1, CCT5, MVD, SEC63, XPA, CCNC, IARS1, EIF3I, LDHD, AANAT, ALYREF, RRN3, THUMPD1, VPS25, OPLAH, PSMA6, NCAPD2, SLC39A7, MTG1, DDX18, EIF2B1, NAT10, SRP54, RCC1, YKT6, AMMECR1L, DRG2, FBXO9, CDC45, MRGBP, KLHDC4, UBE2J2, MRPL15, TMEM97, UTP23, XPNPEP3, SMYD5, NUS1, TRMT11, EIF2B3, UBE2G2, NCS1, GTPBP8, RPS15, DIS3, RPE, MAN2C1, NAPEPLD, GTF2H3, ADCK2, TBCA, PLRG1, POLR2L, LARP6, SLC25A19, CMPK1, DDX55, YJU2, CDK9, PELO, KDSR, VBP1, LIAS, PIF1, G6PD, PIN1, ALG3, CHLSN, ATR, MLH3, PSMD7, TIMELESS, ADH5, GTF2E1, EIF3A, SC5D, MTO1, CYP51A1, ZPR1, DAD1, ARCN1, GDA, ALLC, SNRNP200, VPS45, PPM1G, UPF1, RER1, MRM2, DOHH, CAT, BCS1L, NAXD, DHX15, TPI1, CHMP3, COQ9, NAA50, FAXDC2, WDR76, PPAT, SAE1, MOGS, NCAPH, FA2H, GUF1, PDCD2, WDR45B, NUDT12, COX10, POLH, SLC31A1, NAA25, UTP3, TRMT9B, CSE1L, METTL14, SEC22B, ACAT1, GLDC, ECPAS, RUVBL1, MRPL43, POLR2B, WDR82, GSS, SRXN1, SLC16A6, TAF13, UBE4B, CRCP, RAB7A, PFDN2, AMD1, ATP5PD, ABTB1, CCT7, TIMM44, LCMT1, PSMC1, HSPA5, POLE, HIRA, DUS2, PPCS, NOC3L, PSMD10, RPF2, IPO9, GNL1, ARFGAP1, GATB, MRPL46, RNMT, MPPE1, USP10, COX15, GINS1, MYG1, NOLC1, ADHFE1, ANAPC10, NOP56, SELENOO, ALDH5A1, TBCE, UNG, PTPA, XRCC3, HSPE1, GTF2B, PSMD11, GGPS1, IDNK, PSMB4, CCT4, EXOC8, PSMC6, PIGU, DDX10, LIG1, TRNAU1AP, DHRS11, NOP2, SRPRA, ALG5, PCNA, CTNS, PIGT, PFAS, POLR2C, PHB2, TANGO2, EIF2A, POLE3, PIGB, WDR43, COA4, AGL, RIOK2, PIGP, SLC35B1, NUP107, RPP30, LSM2, SPCS3, PEPD, SLC25A3, PITRM1, RFK, ZMAT2, CTH, OAT, RAD18, STIP1, PSMD8, RRP12, RNF14, KIFC1, PFDN6, POLR3F, CEBPZ, ACSF3, COQ4, MSH4, SURF4, MRM1, AFG2A, UTP25, NOP14, MON2, HACL1, PSMB1, DHPS, PSMA2, WDR45, GINS2, MMS19, LSM8, HDHD5, REXO2, DENND11, MTIF2, CNOT1, DLST, DEPDC5, UBA1, SUPT6H, BLMH, ROMO1, PI4KB, COG4, CWC27, ING3, PEX3, AFG1L, REV1, AIFM2, BOLA2B, SF3B3, SLC8B1, EFL1, ITPA, RANGAP1, IPO11, PDXK, NSUN2, METTL18, SLC12A9, PARS2, COPA, LSS, PAFAH1B1, PSAT1, ALG1, RBKS, GCN1, PMS2, TRIP13, ACTR6, WARS1, VPS29, LSM12, UGP2, EIF2D, ABCB7, MCM7, POLA2, SSU72, VTA1, SURF6, SF3A3, NUBP1, DDX23, DPH5, CLUH, DNAJC24, MED7, DBR1, SRPRB, NCAPG, GTPBP4, EIF3C, PEMT, FCF1, PFN4, PPID, COQ7, PNP, AARS1, WDR3, IGHMBP2, DDX24, XPO1, RNF10, SOD2, IDH3A, PCYT2, PIGV, MTRFR, VPS72, ERCC5, DUSP12, RUVBL2, TRMU, ANAPC2, TRMT10A, UBXN7, SNRPD2, UTP4, MDN1, LIPT1, WDR59, PRPF31, COG6, HFM1, RPN1, EXOSC2, CYC1, VPS35, CWF19L1, TYW3, LSM1, TADA2A, SNF8, SKIC2, PIGS, DENR, PRDX5, TYMS, CPSF1, SACM1L, GFM2, PI4KA, PRPF4, TRIT1, MCM3, NUDT5, TRRAP, EIF6, PSMC4, DKC1, PSMA5, FDXR, GPD2, AGXT, SART1, TP53RK, SEC13, PFDN4, GLE1, ABCF3, PTRH2, DHODH, SMC6, GTF2H1, PSMD4, SRD5A3, EXOSC9, TMEM115, SUCLA2, PRPF3, ELOF1, PRKCSH, LSM6, IST1, MGLL, CAPN7, MAN1B1, ERCC4, WDR74, PSMD2, CBS, MLH1, TOP3A, PNO1, ARPC3, GNPNAT1, SBDS, CDA, TXNDC9, GET4, NUBP2, MCM4, UBE2K, PEX10, OSGEP, SUGT1, DLAT, GPN2, MVK, MRPL17, PSMD9, UPRT, PIGO, POMP, ALG8, PSMB2, TSR3, DCAKD, SRM, NARS1, UPF2, DDX27, UQCR10, CYB5R2, NFX1, DMAP1, RPS3, SMC3, ANKZF1, HAAO, PIGL, PSMC2, UTP15, SLC33A1, DDX54, MAEA, RFT1, CCT3, NFU1, BOLA3, HUWE1, FGGY, RTN4IP1, WRN, NUP98, NAF1, PRPF19, MOCS3, GTF3C3, DECR2, TRMT1, TBL3, CAD, PIGM, SLX1B, ETFDH, HSPD1, ATP6V1D, SIGMAR1, GID8, ESD, GOSR1, DDX51, ZMPSTE24, XPO5, LIG4, ATP6V0C, PAM16, YOD1, TRMT6, MRE11, LTN1, CPT2, PDCD11, SCYL2, TMEM33, RMND1, WDR24, RBM19, MSRA, ERCC3, XPC, SLC35B4, ENDOG, ABCG2, MRTO4, SF3B6, MRPL2, RFC2, CARNMT1, RAD50, NEMF, XPOT, CDC123, FARSA, ARFRP1, BMS1, DR1, FAAH, MDH2, SURF1, SNRPF, CTDP1, PRUNE1, SLC25A10, WDR26, EMC2, GINS3, DCAF7, DUS3L, RPL5, RTF1, NUTF2, WDR89, MPV17, PRPF6, PARL, CPOX, PWP1, SLC66A2, PRIM2, UBE2I, RBSN, POLR3H, SF1, GALT, TAF5, PCID2, CZIB, GPN3, SMC4, PFDN5, DDX46, OGG1, DSCC1, UTP18, PSMA3, DMC1, UQCRB, RFC3, SLC25A26, RPL27A, GTF2E2, ELP1, UBA3, SKIC3, ATP5PO, GLUL, EEF1AKMT1, DLD, DARS2, ATP13A1, TRAPPC1, BCCIP, MAK16, KRR1, PIGK, PRDX6, KAT5, CDC6, ADI1, SLC25A1, CDC42, ASNSD1, NOB1, YARS1, SRP72, GCLC, PSMD6, COG3, LEO1, SUPT16H, STX5, SLC39A9
Column: 12920_2019_554_MOESM4_ESM.xls-Supplementary_Table_S3-GO_Slim_mapping_table
Caption: this information and a strict one-to-one ortholog mapping from yeast to human from InParanoid [1**4**]  Table S3. GO Slim mapping table. Twenty-two GO Slims used for colouring the HYGIN network in Cytoscape, courtesy of the Vizeacoumar research group. The common name for the human protein and its accession number accompany the GO Slim terms that have been curated by the Vizeacoumar research group. *DDR Pathways = “DNA Damage and Repair Pathways” and NA Metabolism = “Nucleic Acid Metabolism”. (XLS 141 kb)

Genes (669): OMA1, WDR26, LSM3, ADA2, TTI1, PSMC5, TGFBR1, NUP93, PER1, TRMT1, WDR4, TDP1, ALG3, PAK1IP1, NR1I4, RPF2, ECPAS, CIAPIN1, FGFR2, HSPD1, MND1, CDH1, PMS1, MCM2, COP1, SEC13, TAF13, BUB1, EMC3, ZMPSTE24, VPS11, EMC4, SUPT16H, UFD1, TAF2, HFM1, DKC1, MRI1, RPN1, MSH4, SEC63, TMEM165, UAP1, PEX3, LSM7, MCM4, GCN1, DUS3L, CDC40, MED6, VPS18, MRPL51, BUD31, TRIM13, SSU72, ADI1, DLX2, DHX15, CDC23, CNOT9, PRPF19, RAD1, RPF1, DDX47, ALKBH8, FRS2, VAC14, CIAO1, ALG11, NOP56, SLC13A4, OXR1, SNRPD2, MSH6, RBL2, UQCR10, ATXN2, ALG8, EIF2AK4, ATRX, PUM3, IBA57, EIF3B, RPLP1, COQ4, HEYL, FIG4, NUTF2, COQ5, IST1, EXOSC5, COQ3, UBA3, GAR1, ATP5PF, RAD51, GTPBP4, VPS35, SLC29A3, GTF2H4, FPR2, TRIAP1, UBE2K, BRF1, MRPL3, RABAC1, PTCH2, DHX38, FEN1, TIPRL, COX15, GAB1, DUS1L, RPS5, MRPS12, COQ2, MCM3, XPNPEP3, MBD5, MRPL32, KCNA1, RANGRF, ACO1, TPI1, DPM1, RPL5, DUS4L, OSGEP, PRPF31, CDC6, STX5, EXOSC10, POLR3D, NARS2, PHB2, SF3B3, MRM2, SMC4, RBBP5, DPH1, GTF2H3, ISM1, INO80C, UCK1, BMS1, NOL6, LSM8, YJU2, TRIT1, STK3, IDH2, PEX2, GINS3, ALG6, PIK3C3, SPTLC1, MAF1, CTR9, WDR12, KRR1, UBE2M, IAH1, RER1, RPS3, WDR36, COX11, SNU13, RFC5, COA4, EMG1, RTF1, DNAJC24, THOC2, DHODH, UBA1, TSR2, VPS72, ISYNA1, GPN3, CWC27, PLAA, UTP18, PSMC1, TIMM10, FCF1, COQ6, ARG1, VPS25, BTAF1, SNRNP200, DTYMK, EXOC5, NAPEPLD, NEMF, UBA2, SURF4, NENF, RRP8, CCT8, VPS53, RIOK2, PIGG, EDF1, PEX12, COG3, METTL18, HAT1, GATB, MRPS16, TTC4, GID8, PIKFYVE, NOP53, HSPA9, NUS1, TSEN34, KCNH6, MOGS, WDR43, PEX5, XPO1, OGG1, WDR46, NUDT10, SLC38A11, PGS1, KRI1, REXO2, POT1, CDC45, CHLSN, ARRB1, TCP1, DNAJC21, PSMC4, VPS41, CDC27, DIS3, ALG14, TRMT10A, ELF1, ERG28, PAF1, TBL3, MED7, FDFT1, LSM5, ALG9, FMN1, DUS2, VSX2, NCAPG, MRPL17, MSH2, ATPAF2, CCT5, NAF1, SCARF2, EHD3, RRN3, NOP9, CBR1, SOD2, PCM1, RFT1, PLRG1, UNC50, GINS4, PRPF3, SLU7, ALG1, IL1RAPL1, RPS20, SCFD1, POLR2B, NOTCH1, RTCA, LSG1, JAG2, MAK16, CCT7, UTP3, ALG12, DLST, POU3F3, GET3, COX19, ARL1, TYW3, POLR2C, PLP1, RPN2, RPH3AL, NOP58, FAU, GLRX5, NIP7, ISCA2, RFC3, SRP68, ELP2, UPRT, NSF, POP4, RBM28, DPAGT1, WDR82, STIP1, NOP2, ORC2, UNG, PSMC2, CCT2, DPH2, RPL28, USE1, COX10, CDIPT, EARS2, TRAPPC4, SMC6, ORC5, PEX13, DUSP12, HEMK2, NPLOC4, TRAPPC1, MRPL9, ATG5, ARL3, PSD, IMP4, DR1, DMC1, TPRKB, PEX6, PIK3R4, PUS1, LSM12, HEATR1, ESF1, TIMM44, PEX7, VTA1, PKP1, UBE3D, VPS29, PIM1, PMPCA, TSR3, SURF6, SURF1, SUPT5H, HEMK1, NUP107, COQ7, RPS12, YEATS4, PSMD3, MDH1, NOB1, GUF1, XPR1, LAP3, MRPL19, ATP23, EMC2, ERBB2, CAP2, TAF6, MT-ATP6, RBFOX2, SMPD2, UBE2I, ADH4, PHB1, CIRSR, EXOSC4, MSH3, CDK9, CWC22, SF3A3, MDN1, LSM4, TRMT5, CWH43, MCM6, TIMM13, POP5, MTG1, NPR2, MT-CO3, MPHOSPH10, ABCE1, RFC2, MRE11, GNPNAT1, POLR3K, FIS1, BUD23, ATG3, TOM1, MTO1, TOP3A, TIMM9, CTDSP1, TPCN1, RCE1, XPC, EXOSC3, RPL30, RPS15, NOP10, SMC5, LYRM4, RAD50, DMAP1, CTDP1, ORC4, PWP2, EXOC2, RUVBL1, MED10, SLC31A2, MECR, SLC35B4, SBDS, GPN2, ACP1, PPT1, CDC123, PTH2, ATR, UTP4, NFU1, SHPRH, OTUB1, TAF5, PES1, PPARD, SPO11, SACM1L, CDC7, ADAT3, RRP9, NSMCE3, DSCC1, SKP1, TRMT11, UBE2H, REV1, EXOSC9, TIMM50, NIT2, SKIC2, MNS1, IMP3, OXA1L, LSM1, MT-CO1, ANAPC11, TRUB1, UTP25, METTL1, HSCB, DPP6, SNF8, TRAPPC5, UTP23, CCT4, MRM1, CHEK1, HAS1, LEO1, SEPTIN9, PWP1, POLR1B, PUS3, MAP2, VPS28, ZPR1, DPH5, DNA2, COQ9, ADAT2, MOCS3, CTU2, CD46, TP53RK, AVL9, NFYB, SRP72, MLST8, PRMT5, PDCD11, MCM7, WIPI1, RIOK1, CDC16, RAD18, ELP1, OXSM, PAM16, ABCG2, PIGZ, AFG1L, GTF2H1, SHQ1, NOP14, PDSS1, PIGK, MUS81, UQCRB, NUF2, POLR1C, SUPT4H1, POLR2L, NDC80, COG6, RPL32, WDR76, ELP3, WDHD1, SH2D3A, UTP15, DTD1, AFG2A, RRP12, RAI1, NSA2, URM1, AIM2, C2orf76, NMD3, PIGC, SRP54, CCT3, XAB2, MON2, FA2H, SRXN1, ALG2, SNRPD1, SUPT6H, MSMO1, CDC42, CHMP6, AIF1, PAN3, ABCC4, CTU1, HSPE1, NCKAP1, ERCC6, SMC2, CD151, MCM5, REV3L, DAD1, GTF2H5, PIF1, KTI12, DDX52, CFDP1, MLH1, DNAJC2, RRP36, GSX2, CNOT1, INO80, RSL24D1, DOLK, SRSF5, RUVBL2, GSX1, APC2, COX17, MMS19, NAA25, CETN3, SIL1, SMC3, POLR1E, NHP2, EMC1, TRIM33, CMC4, VPS52, GUK1, PEX10, POLR1A, HIKESHI, MT-CO2, RFC4, VPS16, MNAT1, TIMM22, RPL38, SOD1, LSM6, ATG7, TAMM41, AAR2, RPS2, PUS7, COG4, CCL1, MRPL23, POLR2I, MRPL10, PIGN, YKT6, DNM1, PTPN13, ALG5, GDF6, PNO1, RPTOR, PSMG2, VPS45, PPP1R7, LSM2, POLH, NFS1, ATP6V1D, GPAA1, NUDT5, SNRPD3, UTP20, SOFU1, DHX8, TRMT61A, ATE1, AATF, UGP2, WBP1, MRTO4, PSMD14, EXOC8, VTI1B, MTG2, LCMT2, UTP11, VCP, TERT, NAA35, RPS13, POMP, GRWD1, RFC1, PEX14, POLR2E, LTO1, MLH3, SUPV3L1, NUBP1, OLA1, DBR1, RRP15, POLR2G, GET4, GLE1, POLR2H, CSE1L, TXNL4A, DNAI1, PAN2, TSR1, ELP4
Column: 12920_2019_554_MOESM2_ESM.xls-SupplementaryTable1-YeastGeneName
Caption: In order to generate HYGIN, experimentally validated yeast interactions from the May **2**  Table S1. Strict one-to-one ortholog mapping for yeast genes in humans. Ortholog mapping information was taken from InParanoid and filtered to identify instances where one yeast protein mapped to one human protein. The resulting 1,266 pairs of orthologs can be found in this table. (XLS 134 kb)

Genes (1257): SLU7, IDE, MOCS3, SHQ1, SUPT3H, CTR9, KLHDC4, WDR59, FIG4, NOM1, NADSYN1, DUS3L, DDX52, PIGP, DHDH, PSMD4, ASS1, AVL9, VPS35, LSM5, IARS2, CIAPIN1, RTN4IP1, STIP1, HAAO, SSU72, SLC39A9, TFIP11, ACSF3, LCMT2, ZFAND1, PSMC2, OMA1, NAPEPLD, XYLB, VTA1, DARS1, COX5B, DUS2, PSMD14, POLE, DDOST, RPN1, PEX2, PRDX5, SNRPF, PIGS, KDSR, CYB5R2, OXA1L, ARCN1, ASNSD1, SRPRA, RPS5, AP2S1, XRCC3, HLCS, SLC10A7, PEPD, HTATIP2, DARS2, NUDT12, LARS1, CMC4, CZIB, POLR2K, SLC39A7, DHPS, SUPT16H, ORC4, PSMB4, ADI1, DPH5, EXOC8, SMYD5, BIN3, CPSF2, MAN2C1, PAM16, NIFK, HFM1, SELENOO, HMCES, GLUL, SF3B6, FCF1, ATP5F1D, NARS1, TBCE, PDXK, ROMO1, PEX14, DDX55, WDR6, GRWD1, GTF3C3, PUS3, MUS81, UBE2C, ALG9, PIGU, OAT, RPL32, DHX15, ABHD13, EARS2, NARS2, GCLC, GID8, EXOSC10, PSMC1, EEF2, ALG12, CHMP3, NEK2, SF3B3, HIBCH, PPP6C, LIPT2, NIT2, PUM3, RBKS, SLC35B1, PARS2, HDHD5, GART, PUS7, AFG1L, SNRPD1, SUGT1, POLD2, POLG, PWP1, RRP9, PPCS, LSM6, MED10, RAD50, DR1, ATAD1, ANAPC2, POLA1, EIF3B, SUPT6H, ADCK2, SRXN1, GMPPB, FARSA, DPH1, NOL10, MAN1B1, PELO, HSD17B7, YARS2, SNRPE, EIF2S1, NOP10, MVK, EIF5, RPL30, GLE1, MRM1, FARS2, DNPEP, GPD2, DDX27, SRD5A3, PIGT, AFG2A, UBA3, MRTO4, DECR2, TSG101, PCNA, MTO1, PSMD3, NDOR1, PSMA3, CRLS1, PFDN2, IMP4, PDCD6IP, ADH5, RPP30, CLN3, CDC6, TNPO3, MCM5, USP14, GSR, ARFGAP1, CRNKL1, PSMA2, IARS1, PBDC1, DHODH, PEX7, DUSP12, TMEM115, UPF1, PSMD2, PIK3C3, PAICS, DHDDS, XPR1, GATB, NHP2, NOB1, PSMD8, ACTR2, QPRT, ACOD1, CMPK1, ENDOG, TIMELESS, CARS1, EMC4, SMPD2, PSMD9, SURF4, RPA1, CWH43, NUTF2, MIOS, RNASEH2A, PRPF8, TMEM165, SRP54, RTF1, THNSL2, PSMD7, ADAT3, PARL, WRNIP1, AATF, GCSH, EDEM1, DNAJA3, RPL23A, AARSD1, BCCIP, PPAT, PIGF, PHF5A, WDR76, PRDX6, EXOSC4, EIF2B4, NMD3, CMBL, PPP5C, POLR3F, GALT, PIKFYVE, CCT8, CHMP6, VPS18, PTRH2, SKIC3, DDX56, TEX261, VPS53, MRI1, PGM3, PCID2, SLC35H1, ETFB, ALAD, TSR1, PISD, DHX38, COG6, UQCRB, EFL1, VPS45, DMAP1, GBE1, TRIP12, WDR45B, ABCF3, CDC7, ATP23, LETM1, MAK16, RRP36, POLR1D, PEX6, ABCE1, EIF3G, ALYREF, ANAPC11, DTYMK, GPN3, OPLAH, IER3IP1, COG3, QRSL1, MPHOSPH10, MRE11, GINS3, NAA50, FAXDC2, KPNB1, IAH1, FAHD1, TCP1, ELOC, ZMPSTE24, PNO1, NAA35, NAA25, CRCP, CTU1, RAD18, ALG14, MYBBP1A, APIP, RPF1, ACAT1, MIPEP, MTREX, DENR, BCS1L, NUBP2, LSM4, GOSR1, DMC1, UFD1, CTU2, NOLC1, CCNH, SDHAF3, NSF, PFAS, IMMP2L, RRP12, SPTLC1, ENOPH1, ERCC2, NAA20, ETF1, PSMD12, EIF2B3, XPNPEP3, MRPS16, PIGG, DOLPP1, ACAA1, ATP5F1A, RCC1, UBE3D, RFC4, WDR26, NOP56, NDC80, TAF2, USP7, TRMT61A, DXO, MDN1, ARFRP1, TAF13, PSAT1, ALG6, MAD2L1, PAN3, NAXD, AMD1, LSM8, DSCC1, MT-CO3, MSRA, PGAP3, HIKESHI, TRMT10A, PLAA, SEH1L, LSM1, POMP, TXNL4A, EIF2A, HAT1, CDC16, LDHD, MEMO1, DNAJC2, COPB1, PCYT2, UTP25, DAD1, SNU13, WDR74, LSS, PFN4, UTP3, PIGB, WDR89, POP5, PSMB2, MTHFS, MRPL11, ATP5PO, GNPNAT1, SNW1, COPE, WDR3, FKBP2, ERCC6, LSM12, ADK, XPO5, KMO, REV1, SLC16A6, TUFM, THOC3, OSGEP, WDR4, POLR2L, ATP5PD, SLC25A16, COX15, ACTR6, UTP15, XAB2, ENY2, GINS2, POLH, NSA2, RPE, MED6, POLR1C, VTI1A, RAD51, IBA57, CPOX, GTPBP8, NUDT5, GTF2H4, RUVBL1, LIAS, CDC45, UBA2, FDFT1, SURF6, RWDD1, MTRFR, GPATCH11, EMC2, PIGN, IPO11, STX5, RICTOR, IDH3A, CWC27, MMS19, RABGGTB, GINS4, UBXN7, ISYNA1, FBXW7, NFX1, TIMM10, ERCC3, SRP72, ATR, PSMA4, SLC35B4, MPV17, LTN1, MTHFR, PSPH, PFDN4, PHB2, DDX49, MLST8, GGPS1, MICOS10, PSMB1, THUMPD1, MTIF2, KARS1, SERF2, HDLBP, POLE2, GET4, TRMT11, GTF2A2, MT-CYB, HECTD2, SEC13, TADA2A, SMC4, MAF1, POLR2B, SLC25A26, TDP1, EIF3A, XPC, COQ5, PIGO, TRNAU1AP, NSMCE1, KIFC1, PRELID1, TRRAP, UNC50, ALG1, XPO1, SF3B1, ALDH4A1, DNAJC24, ORC2, DHX37, TLDC2, DUS1L, ERGIC3, UBE2H, PDSS1, POLR2A, XRCC6, ATP5PB, GCN1, PIGZ, GET3, UBE2J2, BYSL, DTD1, CAT, TRAPPC5, TRAPPC4, TSEN34, DDX24, AHCY, CTH, PPP1R7, EEF1AKMT1, ANKRD46, BTAF1, POLR3D, SNRPD2, RPL27A, MSH6, FBXO9, RPS12, SLC25A10, CFDP1, IMMP1L, KRABD2, PIN1, ZMAT2, UPF2, SLC25A19, CPSF3, WARS1, RPIA, ICMT, ERCC4, ABHD11, SPHK2, EIF2AK4, GUF1, SUPT5H, CDC42, GPN2, TMEM205, SKP1, REXO2, CHTF18, TIMM13, PMPCA, RPL5, NFYB, TERT, PIGV, MRPL13, AIFM2, PAF1, DUS4L, CYC1, DPAGT1, HEATR1, APEX2, COQ3, POLR2F, OGG1, WARS2, SLC25A20, RBM34, EMC1, PSMD13, SLC25A3, PEX13, KYNU, SMC6, SRR, HUWE1, DCAF13, RNF14, NEMF, CSE1L, GRHPR, DDX54, ARPC3, DPP3, SIGMAR1, UPRT, UCKL1, USE1, PLPBP, NUS1, METAP1, PSMB3, RAB7A, DIMT1, NOP9, SBDS, EXOSC5, PFDN5, SNRPD3, TIMM44, ACTR8, PUS1, SNX8, DOHH, PWP2, MLH3, DNAJC21, SDHB, TMEM97, TBCA, MRPS6, LTO1, GTF2H3, SMC2, DBR1, ARL1, PIGC, VPS72, IMPACT, NOP53, POP4, GDA, SLC38A11, MECR, RMND1, RBM28, SNRPG, RPTOR, ZC3H15, DDX10, MCM2, NIT1, GFM2, PAK1IP1, CCT2, ESD, ELP3, HMBS, METAP2, COQ6, DDX51, TAPT1, MRPL58, YEATS4, PSMA5, WDR12, PINX1, IMP3, ANKZF1, COQ7, CRYM, TP53RK, FEN1, NOL6, UBE2M, MAEA, RNMT, CENPS, SC5D, UQCR10, BUD23, ELP2, CHMP5, BOLA3, UBE2G2, PSMC4, PEX3, RPS27A, ALG5, FGGY, PPOX, VPS41, DCAF7, INO80, SLC33A1, OXSM, URM1, ERG28, UTP11, MPPE1, TPRKB, POLA2, HLTF, LIG4, DLD, KIF11, PSME4, MRPL46, LIG1, HSPD1, UTP18, PITRM1, TRMT9B, NUF2, ETFA, MRPS14, TIMM50, FAAH, UROS, TYMS, GSS, RRP8, COPA, PIGM, POLR3H, POLR2G, CDC123, ING3, RNF10, PPTC7, RPS20, MED7, PSMA1, NIF3L1, MCM7, AMT, HDHD3, MDH2, PSMA6, RBX1, GFM1, EIF3C, NDUFAB1, MSH4, DOLK, SMC5, COX5A, ELOF1, ABT1, LTA4H, PSMC6, HELLS, UBL5, GTF2H5, XPOT, TMEM167A, DPM1, TTC27, NAGS, PSMD6, BLMH, DRG1, MSMO1, DCPH1, RANGRF, MND1, DLAT, ALG11, PI4KB, YKT6, PTPA, MRM2, DIS3, PPM1G, SNF8, ALLC, EIF6, PSMD1, WDR43, POLR1B, NUP62, DENND11, INO80C, RBSN, ABCG2, DNM1L, BOLA1, FPGS, VPS28, POLR2H, PMS2, G6PD, FH, DHX8, VPS25, MTG1, WDR45, SNRNP70, ATP13A1, ACP1, UROD, ATG7, COX17, IST1, PRIM2, MYG1, PEX12, PSMD11, HSD17B4, SLC25A38, TRIT1, ADHFE1, AADAT, TRIP13, LCMT1, CDC40, NUP107, AANAT, SURF1, PPME1, PES1, CDC23, TIPRL, LSM3, CCT7, POLE3, AGL, EIF2D, GAR1, TMF1, SART1, MCM3, PIGW, COQ4, DDX47, ABHD6, TSR2, HIRA, WRN, ELP4, SEC61G, TPK1, SUPT4H1, PIF1, GFER, PRPF31, TRAPPC1, KRI1, GMPS, CAPN7, ERCC5, RIOK1, STK16, POLR3B, LEO1, HSCB, NOC4L, DEPDC5, ALDH18A1, CLINT1, AAR2, RFC5, MRPL32, PRIM1, YOD1, CDA, ASL, TBL3, GTPBP3, BRF1, RIOK2, NPLOC4, ABCB7, NFS1, POLR2I, EIF4A3, VAC14, DDX46, BRIX1, PRUNE1, ALG3, RRN3, TIMM9, ALG2, ATP5F1C, WDR82, ISCA2, SLC25A1, SSRP1, MT-CO2, THOC2, COX10, RFC2, PEX10, NLE1, MRPL44, GPAA1, SMARCAD1, SMC3, PDCD11, CCT4, MRPL3, SLC8B1, POLR1E, PGS1, IDNK, RGN, AMMECR1L, FECH, PIK3R4, PRMT5, RFT1, EXOC5, CIAO2B, WDR24, UTP4, NPRL2, PDCD5, ESF1, ITPA, PIGL, THG1L, SAE1, TANGO2, GLRX5, LSM7, NOP2, VPS11, EMC3, WDR36, CNOT9, COQ2, CCNC, ATE1, DCAKD, SQLE, ARPC2, DDX6, TTC4, RFC1, MCTS1, CTNS, ATP6V0C, REV3L, TPI1, RCE1, FDPS, PLRG1, UTP23, ALDH5A1, MCM6, MVD, ABTB1, EIF3I, WDR1, PSMD10, EIF2B2, ATP5F1B, CARNMT1, OLA1, RANBP1, MCM4, IGBP1, MRPL43, ATP6V1F, AGXT, SETD6, RACK1, CAD, SRPRB, RPF2, PRKCSH, WDR48, RFK, TXNDC9, IPO4, FZR1, LIPT1, DPH2, GTF2B, RPS3, MRPS2, TRIAP1, GUK1, NUP98, COX11, NIP7, CIAO1, PI4KA, METTL14, DYNC1H1, TOP3A, HSPE1, XPA, POLR1H, ATPAF2, RPS15, PIGA, FIS1, NAF1, SEC63, USP10, PBLD, FA2H, VCP, RER1, CHMP2A, MLH1, PAFAH1B1, EXOSC9, ATP6V1D, SPHK1, SRP68, NOP14, NUP93, CNOT4, CYP51A1, FDXR, ACOT8, MON2, SLC31A1, PDHB, NCAPD2, CETN3, DHRS11, TRMT5, CPSF1, TRMT6, PIGK, C2orf76, SNRNP200, EIF2S2, GNL1, RANGAP1, CHAF1B, EIF2B5, METTL18, FNTA, PSMC3, PRPF6, CNOT1, NOC3L, PTRH1, SEC22B, RBM19, SUPV3L1, DDX31, KRR1, ABCF2, RABAC1, SACM1L, SCYL1, TRMT13, ACO2, SLC66A2, CDC27, FARSB, TAMM41, VARS1, HM13, ATG5, MSH2, GPN1, UNG, ETFDH, TRMU, CPT2, BMS1, PPID, GLDC, UBE2I, UBA1, TRMT1, MOGS, IPO9, PRPF19, SFXN5, TAF5, ALG8, MT-ATP6, YARS1, CWF19L1, POLR3C, GTF2H1, NSUN2, PNP, SF3A3, MARS2, PAAF1, WDHD1, PHB1, GTF2E2, HEMK2, YJU2, METTL1, ELAC2, EXOSC3, TYW3, TBCB, VPS29, CTDP1, SPCS3, COG4, GCH1, PEMT, POLR1A, DLST, NSDHL, TACO1, CLUH, WDR46, UBE4B, HEMK1, MRPL36, TRUB1, IGHMBP2, TAF6, POLR2E, MPI, MRPL2, BUD31, MRPL23, ELP1, PSMC5, PRPF3, CEBPZ, LYRM4, VPS16, SKIC2, HSPA5, HCCS, TMED10, EMG1, DDX18, GPI, CBS, KAT5, UBC, BUB1, CHLSN, SCFD1, OTC, EXOSC2, MRGBP, RUVBL2, MNAT1, MGLL, SDAD1, COQ9, AK2, KTI12, HACL1, SF1, ECPAS, AP3D1, GINS1, CCT5, NAT10, BCKDK, TSR3, NCS1, MRPL15, DDX23, NUBP1, NVL, TIMM22, ANAPC10, ORC5, POR, UTP20, NCAPH, CCT3, WDR18, DKC1, MTG2, MSH3, RNPS1, AARS1, POLD1, POLR3A, MRPL12, TTI1, VBP1, RRP15, SIL1, SUCLG1, RPL38, UBE2K, SPO11, CLPX, SOD2, DRG2, ATG3, ZNF593, CDK9, NOP58, GTF2E1, POLR2C, RPS13, PRPF39, ABAT, RAE1, CAPZB, RFC3, NFU1, CWC22, PRPF4, ADSL, DNA2, PFDN6, SGPL1, CDK7, MT-CO1, ADAT2, TMEM33, LARS2, SOD1, LONP1, LSM2, EIF5B, PAN2, CHEK1, SCYL2, NCAPG, MRPS12, EIF2B1, RSL24D1, CCDC25, GTPBP4, SUCLA2, CDIPT, ZPR1, EXOC2, NOC2L, YME1L1, SLC12A9, ASCC3, PDCD2, COX19, ATOX1, RBBP5, MRPL4, COA4, ADA, BRAP, USP39, MRPL17, UGP2, VPS52, SRM, EDF1, RAD54L, LARP6, GNL2, POLR3K, RPS2
Column: 12920_2019_554_MOESM2_ESM.xls-SupplementaryTable1-HumanGeneName

Paper: PMC6660958 (part 1 of 3)
